Paper: PMC11865186
Source: Rummagene, which extracts columns of genes from supplementary tables. Genes are given as human symbols even where the study used another organism, and not in the table's order.

Column: fmed-12-1515928.nxml-Table_2-Urine_complements
Genes (22): C7, CD59, C2, CFB, CFI, C1R, C8G, C3, C6, C4B, COLEC12, C5, CD93, CFH, C8B, C8A, CFD, CD55, MASP2, C9, C1S, C4A

Column: fmed-12-1515928.nxml-Table_2-Urine_complements_1
Genes (22): SERPINB5, CLU, SERPINA3, SERPING1, VTN, SERPINF1, SERPINB6, SERPINA4, CPN2, SERPINA7, SERPINB3, SERPINF2, CFHR3, C3AR1, SERPINA5, SERPINC1, CFHR1, CPN1, SERPIND1, CFHR2, SERPINA1, SERPINA6

Column: Table_1.docx-1-urinary_complements
Genes (40): CLU, CPN2, CFD, SERPINA1, C5, CFB, SERPIND1, SERPINC1, CD55, CFH, MASP2, SERPINF2, CFHR2, C8G, SERPINF1, C1R, CFI, SERPINA6, SERPINA4, SERPING1, CFHR1, VTN, C1S, C4A, CPN1, SERPINB3, C9, C8A, COLEC12, CD59, C2, SERPINA7, C4B, CFHR3, C3, C6, C7, C8B, SERPINA5, SERPINA3

Column: Table_1.docx-2-Urine_complements_types_Urine_complements_all_protein; Table_1.docx-3-Urine_complements_types_Urine_complements_all_protein; Table_1.docx-4-Urine_complements_types_Urine_complements_all_protein
Genes (28): CLU, C4B, CPN1, CFHR2, CFH, CFHR1, CD93, C2, C7, C6, C9, CFHR3, C8G, COLEC12, CD55, C8B, C8A, C4A, CD59, C3, CFB, CFI, CPN2, VTN, CFD, C1S, MASP2, C1R
